Paper: PMC11568601
Gene lists read by software from the paper's tables and supplementary files (Rummagene). Names were converted to human gene symbols, whatever the organism studied; row order is not kept.

Column: 12906_2024_Article_4689.nxml-Table_1-Gene
Genes (8): KCNK10, ERN1, HSPA5, TIMP3, KLHL4, RHOJ, DDIT3, MMP3

Column: 12906_2024_4689_MOESM1_ESM.xlsx-Supplemental_Table_S1-Supplementary_Tab_S1_DEGs_screened_from_0_vs_40_subgroup
Genes (92): PTPRB, CCL2, SLC12A8, TIMP3, MYPN, HSPB8, HOXA6, C1QTNF2, KLHL4, CXCL3, TCIM, TRIM17, NGF, SERPINF1, RHOJ, CAPS, IFIT2, MEIOC, MIA, MMP3, EID3, CXCL11, CXCL8, ACVR1C, TNS2, CXCL2, CXCL1, TBC1D3E, DRD4, SCNN1A, DDIT3, ITGB4, IL1RAPL2, DUSP1, ARSA, VAMP8, CD96, DHRS2, CHAC1, TEX19, KCNK10, MESP2, ANKRD20A1, GDF6, NGFR, ADAMTS14, PCDHB8, RSPO2, SERPINB2, RAB36, ZNF860, CYGB, IFI44, APC2, AREG, C15orf62, PAEP, RUMY3, MAGED4, ADAM21, BNIPL, CNTNAP3, SMIM11, IL21R, LAPTM5, IFIT1, IL24, PLCH2, LPAR1, CXCR4, ANGPTL2, LIF, CEACAM1, HOXB5, LMNTD1, ANKRD1, SMN1, LYPD1, ANO1, RUFY4, SESN2, DHRS3, NOXA1, ADAMTS10, NES, OASL, TNFRSF9, IFIT3, LRRC15, APOD, IL6, TRANK1

Column: 12906_2024_4689_MOESM2_ESM.xlsx-Supplemental_Table_S2-Supplementary_Tab_S2_DEGs_screened_from_0_vs_80_subgroup
Genes (593): PCOLCE, KCNK10, SULT1A4, H2BC21, SLC2A4, NXPH3, RHOJ, TJP3, HAS2, CNTNAP3, ANK3, EXOC3L1, TMEM45A, KRT32, HRH3, CDC42BPG, APC2, LAPTM5, SEMA3C, IL32, KCNN4, XIRP1, SLC6A6, CEBPB, TRIM16, GPM6B, CCDC9B, SRGN, PTGS2, ART3, BNIPL, CD96, OLFML2A, UNC5B, SERPINE1, ZDHHC11B, ABCA10, NRROS, COL5A2, DHRS3, CMPK2, SESN3, C1QTNF3, SLIT3, SH3TC2, ALDH1L1, CEACAM1, FAM227B, MMP24, SETSIP, GLI1, NAV3, GDPD1, NPIPA2, LAMC2, STC2, RAI2, CCL20, CALCB, CHAC1, NTSR1, ADORA1, IGFBP3, SLC9B1, IFI44, MSC, LRP2, SMIM11, TCN2, APOBEC3F, GRM2, ADAM19, TFRC, OSGIN1, LIF, FAT4, ENTPD3, HOXB6, PYCARD, COXFA4L3, CHRM3, PCDH12, IL13RA2, HOXA6, COLEC12, EBF2, MEGF11, PCDH19, GUCA1B, SLCO2B1, SPTBN5, CACNA1C, H2AC14, LCTL, HFE, IGFBP4, SRSF12, STAT4, DAND5, RBAK-RBAKDN, S100A3, ADAMTS1, XDH, HIVEP3, CLU, ESX1, BAMBI, TYMP, NYNRIN, PTPRN, PROK2, FRMD4A, COL17A1, KLF15, TRIB3, BMP8A, MLPH, LTBP3, XKR4, NRG1, NR4A3, ASB2, PDE4D, HTR1D, LTBP1, LSP1, AKAP3, IL23A, NPIPA7, GRIN2C, SDCBP2, CADM2, FCMR, CNTN1, GIPC3, SPX, KCTD16, FERMT1, SPINT2, SAXO4, C19orf38, FBXW10B, GCLC, SMPDL3B, SMN1, FCGRT, SLC1A7, SCG2, KIF26B, SLC2A12, TRAF1, PDE7B, MPZ, H2AC8, H2BC17, FTH1, IL1RAPL2, AOC3, FTL, G0S2, PIWIL2, PPEF1, COL4A1, RAB39B, ADAMTS8, ARHGDIB, SORCS2, MEIOC, MBNL2, UCN2, HOXB8, MYCL, ADAM12, WNT10A, IL33R, PHYHIP, KCNK12, WIPF3, LYPD1, PDK4, MMP10, OVOL1, PROX1, ALOXE3, ABCC2, SCUBE3, CCL2, RGS4, PRR36, ANO1, SLC16A6, EREG, RBFOX3, KLK14, IFITM10, ACAN, SIM1, HOXB5, TSPAN15, GRAMD2A, SPTBN4, TM4SF18, SCN3B, DLL4, KCNB1, SCUBE1, ASB9, RUNX1T1, SLCO2A1, ABCB1, TXNRD1, MAFA, TINAGL1, LURAP1L, NPR3, CACNG4, CNTNAP3C, EBF1, H2AC20, TFPI2, PDZD2, PAPPA2, GPR75, SQSTM1, C1QTNF12, GABARAPL1, FGF19, GNG2, MTMR7, HSPB8, IL6, SLC38A4, CD22, TIMP3, TENM4, RGS16, GAL3ST2, ITGB4, UNC5CL, KLHDC7B, C11orf96, PLEKHG5, NALCN, ARL4C, FLRT2, SERPINF1, BNC2, GASK1A, NPPC, GCLM, SOX30, GGT5, CCN1, KCNK9, RP1L1, FBXW10, NGF, SKAP1, CXCL11, LOXL3, CHRNA3, TRIM17, SMIM14, CAVIN3, S100A4, TAFA3, DRP2, OLFML3, ATF3, AREG, ARHGAP9, CDS1, TCIM, PPP1R2B, MAB21L2, UGDH, MANSC1, COL4A2, SLC35F1, SLC7A8, MYPN, CXCL1, SLCO5A1, PLAAT4, GPRASP1, PRR16, NMUR1, AGTR1, ENPEP, ADAMTSL3, TMEM121B, ADAM20, VIT, OASL, SEZ6L, PPP1R16B, CCPG1, ID4, TREM1, ADAMTS2, MMP19, CYP2E1, ACP5, SRXN1, ITGA10, ERO1B, GPR50, ACP7, TMEM184A, KLHL4, DDIT3, IL4I1, REG4, F13A1, IGFBP5, CATSPERZ, PTHLH, SORL1, MST1R, MXD1, FLRT1, RND1, LYPD5, KDM8, CTH, CYGB, APOBEC3C, IL11, RNF207, CRYBB3, OBSL1, IL37, SLC7A11, SORBS2, ACVR1C, GREM1, KIAA0319, LRRN1, CFAP44, CHD5, SLC3A2, PTPRB, GPR55, APOLD1, CES3, CHRNB2, CXCL3, BARX2, SPNS2, KCNB2, VIPR1, GADD45G, MMP14, FXYD1, TIMP4, TEX19, CYP39A1, EMX1, APOBEC3G, ACTRT3, IFIT1, SERPINB2, VSTM2L, BCAM, AP3B2, ANPEP, AKR1C1, EPHB6, ADAMTS10, ANGPTL6, GNA14, LAMB3, CHRM4, TNFRSF25, SCNN1A, NKX1-2, SULF2, TNS2, H4C8, WNT11, CHRNA9, DISP2, TRIB2, PCDH10, PLIN2, CYP1A1, SLC30A2, PRICKLE1, NEBL, SMPD3, LBH, BEST1, IL24, RUNDC3B, FNTB, HMOX1, GREB1, ADAMTS14, APOD, ABI3, MAP2K6, ADGRG1, KCNJ4, ADAM21, STS, ITGA3, SLIT2, DISP3, ANK1, TRIM54, NDRG1, DUSP1, TBX2, DIRAS1, TNFRSF9, SESN2, CRYBG1, PLXNC1, TLE1, BRINP2, TNIP3, KRT222, ANOS1, CLGN, DHDH, MAP1LC3B2, HES7, RASGRP3, PLD4, IFIT2, COL6A1, ANKRD36C, NEURL1, CXCL2, FOXN4, DYSF, ANGPT2, PTGFR, ADCY5, SNCAIP, HPD, ERG, ARRDC4, PDE5A, DDIT4L, MCTP1, FLRT3, CCDC70, EYA1, CXCL8, ELMOD1, LRRC73, HSPG2, GPR179, GDF6, IL18, PDE8B, IGFBP1, PLXNA2, NES, SAMD9L, NUAK2, GDF10, NOL4, CSF2, STRA6, COL1A1, LMNTD1, HSPA5, UPP1, ANGPTL2, FABP4, C11orf65, SYTL5, PCDHB8, ALKAL1, FAM124B, VAMP8, MMP3, HR, MBP, CNTNAP3B, ATP2B3, TXNIP, ZNF114, SEMA3A, OVOL2, MAF, HSPA8, GLRB, APCDD1L, ZG16B, HERPUD1, H2BC11, KRT75, LOC105377805, LRRTM2, TNS4, NET1, TSPAN1, INHBE, CPM, SLC12A8, DLGAP1, IFRD1, CHST8, CDNF, THSD7A, PLAU, CCBE1, RPRM, GPR84, HSPA1A, ARL17B, MKX, FAM20C, NAIP, TRPV2, GPER1, SUN3, HSPA2, FUT8, MIA, BLK, PAEP, SNED1, MAP2, SIGLEC1, FN1, PRRG4, NCF2, PLXNA4, LDB3, ZC3H6, PDCD1LG2, TMOD1, GRIP2, PMEPA1, FAM78A, STXBP6, IFIT3, MAMDC4, SOX9, MGAT4A, GDF15, RSPO2, CPZ, HOPX, MYO16, ERFL, PLEKHD1, TNS3, MT1M, F2RL2, PLCB2, SULF1, H2BC8, LPAR1, BDKRB1, TACR1, CCM2L, ZBTB12, NGFR, ERN1, DHRS2, NME5, ANKRD1, PATL2, SEMA3E, NPTX1, ACE, ZSCAN31, MAGED4, NOX5, H2BC9, MTHFS, PLXNA1, DRD2, GADD45A, ZNF860, DDIT4, LTBP2, LFNG, PRIMA1, CDK15, STON1, LAMA2, AKR1C2, AKNA, DKK2, C2, FUT3, H1-4
